Paper: PMC11024190
Source: Rummagene, which extracts columns of genes from supplementary tables. Genes are given as human symbols even where the study used another organism, and not in the table's order.

Column: 41467_2023_44166_MOESM1_ESM.pdf-20-Target
Genes (11): B3GAT1, CD14, CD27, CD28, CD38, CD4, CD40, CD86, CD8A, CEACAM8, PECAM1
